Paper: PMC5694199
Source: Rummagene, which extracts columns of genes from supplementary tables. Genes are given as human symbols even where the study used another organism, and not in the table's order.

Column: jpr-10-2665.nxml--Gene_symbol
Caption: were upregulated and 131 were downregulated. The top 20 ranked genes are summarized in **Table 1**  Results of the top 20 ranked DEGs from ToppgeneCAV1CTNNB1IRS1NRG1STIM1JAK1VCLCDK6IL6STSYN1HTR3BMDM2STXBP1PRKAG2SLC17A7Vamp2TPM1EEF1A2TFRCATP2A1
Genes (19): ATP2A1, CAV1, CDK6, CTNNB1, EEF1A2, HTR3B, IL6ST, IRS1, JAK1, MDM2, NRG1, PRKAG2, SLC17A7, STIM1, STXBP1, SYN1, TFRC, TPM1, VCL
